Paper: PMC11532092
Gene lists read by software from the paper's tables and supplementary files (Rummagene). Names were converted to human gene symbols, whatever the organism studied; row order is not kept.

Column: Table1.xlsx-Sheet1-Supplenentary_table_1_List_of_84_genes_for_targeted_sequencing
Genes (14): STK11, UMPS, SMAD2, SOD2, TP53, SMAD3, SMAD4, TYMS, TCF7L2, UGT1A1, TGFBR1, SOX9, XRCC1, TGFBR2

Column: Table1.xlsx-Sheet1-Unnamed_1
Genes (14): NRAS, POLE, ROS1, RET, PTEN, PIK3R1, NTRK3, NTRK1, PIK3CA, RRM1, NTRK2, PMS2, PDGFRA, NRG1

Column: Table1.xlsx-Sheet1-Unnamed_2
Genes (14): KIT, NOTCH1, KRAS, MAP2K1, NOS2, MLH1, MSH2, IDH1, MSH6, KEAP1, IDH2, MTHFR, MUTYH, MET

Column: Table1.xlsx-Sheet1-Unnamed_3
Genes (14): EPCAM, ERBB2, EGFR, FGFR1, FGFR3, ERBB4, ERCC1, HRAS, ESR1, GSTP1, FLT1, FBXW7, ERBB3, FGFR2

Column: Table1.xlsx-Sheet1-Unnamed_4
Genes (14): CTNNB1, CYP3A4, CDA, CDKN2A, DDR2, CYP3A5, CDK4, CYP2C8, BRCA2, DPYD, CDK6, CYP2C9, CYP19A1, CYP2D6

Column: Table1.xlsx-Sheet1-Unnamed_5
Genes (14): BMPR1A, ABCB1, BRCA1, APC, BRAF, ARID1A, AKT1, ALK, AMER1, ACVR1B, ATM, ACVR2A, AXIN2, ABCC2
